Paper: PMC10793954
Gene lists read by software from the paper's tables and supplementary files (Rummagene). Names were converted to human gene symbols, whatever the organism studied; row order is not kept.

Column: sciadv.adh5520_sm.pdf-3-CD20
Genes (23): CCR5 CCR6 CCR7 CD24 CD28 CD69 CD86 CTLA4 CXCR3 IL2RB IL7R ITGAE KDR KLRG1 LAG3 MADCAM1 SELE SELP SLAMF1 TNFRSF18 TNFRSF4 TNFRSF9 VCAM1

Column: sciadv.adh5520_sm.pdf-5-CD278
Genes (24): CCR6 CD24 CD27 CD274 CD28 CD69 CD86 CXCR3 FCGR1A IL2RB IL7R IRF4 ITGAE KLRG1 MADCAM1 MAPK3 MRC1 NCR1 SELP SLAMF1 TNFRSF18 TNFRSF4 TNFRSF9 VCAM1

Column: sciadv.adh5520_sm.pdf-6-CD195
Genes (28): CCR7 CD14 CD163 CD300LG CD36 CD38 CD48 CD55 CD63 CD68 CD83 CLEC9A CTLA4 CX3CR1 CXCR4 GABRB3 ITGA2B KDR LAG3 MERTK MSR1 NRP1 P2RY12 SELE SIGLEC1 SLC12A5 TFRC XCR1

Column: sciadv.adh5520_sm.pdf-7-CD29
Genes (28): BST2 BTLA CCR3 CD2 CD200R1 CD22 CD226 CD34 CD80 CD9 CLEC12A CXCR5 DLL1 DPP4 ENPP1 ENTPD1 ESAM IL4R ITGA1 JAML KLRK1 LAMP1 PECAM1 SDC1 TIGIT TNFRSF14 TNFRSF25 TNFSF9
